Gene lists read by software from the paper's tables and supplementary files (Rummagene). Names were converted to human gene symbols, whatever the organism studied; row order is not kept.

Genes (19): KRT15 KRT16 KRT3 KRT27 KRT24 KRT5 KRT20 KRT18 KRT7 KRT23 KRT9 KRT26 KRT4 KRT10 KRT19 KRT17 KRT14 KRT25 KRT1
Column: mgen-7-514-s001.xlsx-Table_S2-patient_ID
Caption: Supplementary material 1  Click here for additional data file

Paper: PMC8208697
